Source: Rummagene, which extracts columns of genes from supplementary tables. Genes are given as human symbols even where the study used another organism, and not in the table's order.

Genes (54): TIMP3, RP2, NUP214, OBSL1, AHSP, COX6B1, VAV1, PLCE1, GC, PARD6A, COX7A1, XIAP, COX7C, GMNN, IL23A, ROCK1, RAB11FIP3, ITGAX, COX6A2, RGS9, RILP, LRP4, RABEP1, ARHGEF12, RNASE1, FAF1, MYD88, COX4I1, GCHFR, UBR5, COX6C, IRAK2, RNASE2, DIABLO, RASA1, ATP5PF, SOCS2, FGG, TRAF6, TRADD, PLCB3, PI3, USP8, VCL, CDC37, RANBP2, ITGAV, RAB11FIP2, BAG5, ANG, COX5A, CLPS, MYLIP, ATP5IF1
Column: pbio.1001870.s015.xlsx-New_subunits-Ensembl_human_gene_ID_s_that_map_to_protein_chain
Caption: different species with Ensembl Compara [40] and OMA [41] (all species are listed in **Table S6**)  Putative older and newer subunits identified from each species, along with the combined set of nonredundant complexes that have both older and newer subunits. Also included here are the results of the analyses including only full-length or nearly full-length PDB chains, and only complexes in which the newer subunits are longer than the older subunits. The highest sequence identity between a human gene and its ortholog in Ensembl Compara is provided for each older subunit.(XLSX)  Click here for additional data file

Genes (19): USP8, ANG, GC, COX6C, ITGAX, COX4I1, CLPS, RGS9, AHSP, RNASE1, COX6A2, RP2, GCHFR, ITGAV, COX5A, RNASE2, SOCS2, COX6B1, FGG
Column: pbio.1001870.s015.xlsx-New_full-length_subunits-Ensembl_human_gene_ID_s_that_map_to_protein_chain

Paper: PMC4035275
